Paper: PMC7690952 (part 1 of 3)
Source: Rummagene, which extracts columns of genes from supplementary tables. Genes are given as human symbols even where the study used another organism, and not in the table's order.

Column: elife-58277-fig5-figsupp2-data1.xlsx-LotB_Mut_vs_Empvec_with_E3_SdcA-Gene_names
Caption: Mass spectrometry data used in Figure 5—figure supplement 2a, b
Genes (195): ACTB, ACTG1, ALDOA, AOX1, ASB9, ATP1A1, ATP5F1A, ATP5F1B, ATP5F1D, ATP5ME, ATP5MK, ATP5PB, ATP5PD, ATP5PF, BAG2, BCAP31, BCLAF1, BOLA2, BSG, CALML5, CANX, CCT2, CCT3, CCT5, CCT8, CFL1, CILP, CLNS1A, CNOT1, CNOT9, COPB1, COX5A, CSE1L, CYB5A, DCD, DDB1, DNAJA1, DNAJA2, DOCK4, DSC3, EEF1B2, EEF1D, EEF2, EIF3I, EIF4B, ELMO2, EMC8, ENO1, ERH, FLNA, GAPDH, GLO1, GOLGA3, GRAMD4, H4C1, HDX, HNRNPA2B1, HNRNPF, HNRNPH1, HNRNPK, HSP90AA1, HSP90AB1, HSPA5, HSPA8, HSPA9, HSPD1, HSPE1, IPO8, IVNS1ABP, JAK1, KHSRP, KPNB1, LDHB, LRRC59, MRPL12, MYCBP, MYH10, MYH14, MYH9, MYL6, MYO1B, NACA, NONO, NPM1, NSDHL, NUCLEOLIN, OBI1, OGT, OTUD4, PCNA, PFN1, PGRMC1, PHB1, PHB2, PHGDH, PHKA1, PHKA2, PHKB, PHKG2, PNN, PPIA, PPM1B, PRDX1, PRDX2, PRDX6, PRMT5, PRSS3, PSMA4, PSMC4, PSMC5, PSPC1, PTGES3, PTMA, RAB7A, RANBP1, RBM10, RCN1, RCN2, RIF1, RIOK1, RPL13, RPL17, RPL19, RPL23, RPL23A, RPL24, RPL27, RPL27A, RPL31, RPL6, RPL8, RPLP1, RPLP2, RPN1, RPN2, RPS11, RPS12, RPS13, RPS14, RPS16, RPS17, RPS18, RPS2, RPS23, RPS5, RPS6, RPS8, RPS9, RTN3, RUVBL1, RUVBL2, SDHA, SEC61B, SERBP1, SF3B2, SF3B5, SFXN1, SLC16A1, SLC1A5, SLC25A3, SLC25A5, SNRNP70, SNRPD1, SNRPD3, SOD1, SPIN1, SPINDOC, SPTAN1, STK38, STK38L, STMN2, STT3A, SUN2, TAB1, TAF12, TCP1, TET1, TET2, TFRC, THRAP3, TMED10, TMEM109, TPI1, TRIM21, TUFM, TXN, UQCRB, UQCRC1, VAPB, VCP, VDAC1, VPS33B, WDR77, YBX1, YWHAE

Column: elife-58277-fig5-figsupp2-data1.xlsx-LotB_Mut_vs_Empvec_with_E3_SidC-Gene_names
Caption: Mass spectrometry data used in Figure 5—figure supplement 2a, b
Genes (198): ACTB, AOX1, ARL6IP1, ASB9, ATP1A1, ATP1B3, ATP5F1A, ATP5F1B, ATP5F1C, ATP5F1D, ATP5ME, ATP5MK, ATP5PB, ATP5PD, ATP5PF, ATP5PO, BAG2, BCAP31, BCLAF1, BCLAF3, BOLA2, BSG, CANX, CCDC39, CCT2, CCT5, CCT6A, CCT7, CCT8, CFL1, CHCHD3, CILP, CLNS1A, CMBL, CNOT1, CNOT9, COPB1, COX5A, CSE1L, CYB5A, CYB5R3, DCD, DDB1, DDOST, DDX17, DNAJA1, DNAJA2, DOCK4, DSC3, DYNC1H1, EEF1D, EIF4B, ELMO2, EMC8, ENO1, ERH, FLNA, GAPDH, GOLGA3, H4C1, HADHA, HDX, HNRNPH1, HNRNPK, HNRNPM, HSP90AB1, HSPA5, HSPA8, HSPA9, HSPD1, IMMT, IPO8, JAK1, KHSRP, KPNB1, LAMP2, LRRC59, M6PR, MBD3, MRPS27, MYCBP, MYH10, MYH14, MYH9, MYL6, MYO1B, NACA, NDUFA5, NONO, NPM1, NTPCR, NUCLEOLIN, OBI1, ODR4, OGT, OTUD4, PCNA, PFKFB3, PGRMC1, PHB1, PHB2, PHGDH, PHKA1, PHKA2, PHKB, PHKG2, PPIA, PPM1B, PRDX1, PRDX2, PRDX6, PRKAR1A, PRKDC, PRMT5, PRSS3, PSMA4, PSMC3, PSMC5, PSMD1, PSMD2, PSMD3, PSMD4, PSPC1, QPCT, RAB7A, RBM10, RBM8A, RCN2, RIF1, RIOK1, RPL10, RPL12, RPL13, RPL17, RPL19, RPL23, RPL23A, RPL27, RPL27A, RPL32, RPL35, RPL4, RPL6, RPL7A, RPL8, RPLP2, RPN1, RPN2, RPS11, RPS12, RPS16, RPS18, RPS20, RPS23, RPS5, RPS6, RPS8, RUVBL1, RUVBL2, SCAMP3, SDHA, SFXN1, SLC16A1, SLC1A5, SLC25A3, SLC25A5, SLC3A2, SNRNP200, SNRPD1, SNRPD2, SPIN1, SPINDOC, SPTAN1, STK38, STK38L, SUCLG1, SUN2, TAB1, TCP1, TET1, TET2, TFRC, THRAP3, TMED7, TMEM263, TRA2B, TRIM21, TUFM, TXN, UQCRC1, UQCRC2, VDAC1, VDAC2, VPS33B, WDR77, XPO1, YBX1, ZDBF2

Column: elife-58277-fig5-figsupp2-data1.xlsx-Raw_normalised_LotB_SdcA-Gene_names; elife-58277-fig5-figsupp2-data1.xlsx-Raw_normalised_LotB_SidC-Gene_names; elife-58277-fig5-figsupp2-data2.xlsx-Raw_normalised_LotC_SidC-Gene_names; elife-58277-fig5-figsupp2-data2.xlsx-Raw_normalised_LotC_SdcA-Gene_names
Caption: Mass spectrometry data used in Figure 5—figure supplement 2a, b
Genes (675): ABCD3, ABCF2, ABI2, ACADM, ACAT1, ACIN1, ACP1, AGK, AGL, AGO2, AIFM1, AIMP1, ALDH18A1, ALDOA, ALG1, ALG13, ANKFY1, ANP32A, AP3B2, ARCN1, ARHGAP22, ARL6IP1, ARMC8, ASH1L, ATG101, ATG13, ATP1B3, ATP2A2, ATP5F1A, ATP5F1B, ATP5F1C, ATP5F1D, ATP5ME, ATP5MF, ATP5MG, ATP5MK, ATP5PB, ATP5PD, ATP5PF, ATP5PO, ATXN10, BAG2, BCAP31, BCAS2, BCLAF1, BLOC1S2, BOD1L1, BOLA2, BSG, C19orf25, C1orf35, CAD, CALML5, CAMSAP3, CAND1, CANX, CAPZA1, CASC3, CBR1, CCAR1, CCDC47, CCDC88A, CCDC88C, CCT2, CCT3, CCT4, CCT5, CCT6A, CCT7, CCT8, CD99, CDC42, CDKN2A, CDO1, CEP350, CEP63, CEP70, CFAP100, CFL1, CHCHD3, CHERP, CHTOP, CIAO2B, CIRBP, CISD2, CKAP4, CLASP2, CLK2, CLNS1A, CLTA, CLTB, CLTC, CMBL, CNOT1, CNOT2, CNOT9, CNP, COA3, COMT, COPA, COPB1, COPB2, COPE, COPRS, COX4I1, COX5A, COX5B, COX6B1, COX6C, COX7A2, CPSF6, CPVL, CSE1L, CSTF2, CTPS1, CYB5A, CYB5R3, DAD1, DARS1, DCD, DCTN2, DDB1, DDOST, DDX1, DDX17, DHCR7, DHX15, DHX30, DHX9, DLAT, DLST, DNAJA1, DNAJA2, DNAJA3, DNAJB11, DNAJC10, DOCK4, DPM1, DSC3, DSP, DSTN, DYNC1H1, DYNC1I2, DYNC1LI1, E2F7, ECPAS, EEF1B2, EEF1D, EEF1E1, EEF1G, EEF2, EFTUD2, EIF2AK3, EIF3A, EIF3B, EIF3D, EIF3E, EIF3F, EIF3G, EIF3H, EIF3I, EIF3K, EIF3L, EIF3M, EIF4A3, EIF4B, EIF6, ELAVL1, ELMO2, ELOB, ELOC, EMC1, EMC8, EMD, ENAH, ENO1, EPRS1, ERH, ETFA, EXOSC8, FAF2, FAM120A, FARSA, FASN, FBL, FBXO31, FKBP1A, FLNA, FMR1, FUBP1, GANAB, GAPDH, GAR1, GART, GCN1, GDI2, GEMIN4, GET3, GID8, GLO1, GNL3, GOLGA3, GSC2, GSTP1, H4C1, HACD3, HADHA, HAX1, HDAC1, HDX, HNRNPA1, HNRNPA2B1, HNRNPA3, HNRNPD, HNRNPF, HNRNPH1, HNRNPH2, HNRNPK, HNRNPL, HNRNPM, HNRNPU, HNRNPUL1, HR, HSD17B12, HSP90AB1, HSP90B1, HSPA5, HSPA8, HSPA9, HSPD1, HSPE1, IARS1, IGF2BP1, IGF2BP2, IGF2BP3, ILF2, ILF3, IMMT, IPO11, IPO4, IPO5, IPO7, IPO8, IPO9, IRS4, IVNS1ABP, JAK1, KHSRP, KPNA2, KPNB1, KRT6B, LAMA2, LAMP1, LARP1, LBR, LDHA, LDHB, LETM1, LMAN1, LMAN2, LRPPRC, LRRC59, LSM14A, LTBP1, LTF, LUC7L2, LUC7L3, M6PR, MAD2L1, MAEA, MAP1B, MAP3K7, MARCKS, MARCKSL1, MAT2A, MATR3, MCM3, MCM5, MCM7, METTL2B, MGA, MIF, MKRN2, MLF2, MMS19, MOB2, MOGS, MOV10, MPDU1, MRPL12, MRPS22, MRPS26, MRPS27, MT-ATP6, MT-CO2, MTHFD1, MTHFD1L, MYBBP1A, MYCBP, MYH10, MYH14, MYH9, MYL6, MYO1B, MYO1C, MYO1D, MYO3B, MYO6, NAMPT, NCAPG, NCBP1, NCBP2, NDFIP1, NDUFA13, NDUFA5, NDUFAB1, NDUFB10, NDUFS1, NDUFS2, NDUFS3, NDUFS8, NDUFV2, NOC4L, NONO, NPM1, NSDHL, NSF, NTPCR, NUCLEOLIN, NUDC, OAT, OBI1, OCIAD1, ODR4, OGT, OSTC, OTUD4, PA2G4, PAAF1, PABPC4, PABPN1, PAICS, PARK7, PARP1, PCBP1, PCBP2, PCDHGC3, PCMT1, PCNA, PDHB, PFDN2, PFDN5, PFKFB2, PFKFB3, PFN1, PGAM5, PGRMC1, PGRMC2, PHB1, PHB2, PHF5A, PHGDH, PHKA1, PHKA2, PHKB, PHKG2, PIGS, PKM, PLIN3, PNN, PNPO, POR, PPA1, PPHLN1, PPIA, PPIG, PPM1B, PRC1, PRDX1, PRDX2, PRDX3, PRDX6, PRKCSH, PRKDC, PRMT1, PRMT5, PROSER1, PRPF19, PRPF31, PRPF38B, PRPF40A, PRPF8, PRPS1, PRSS3, PSAP, PSMA4, PSMC1, PSMC2, PSMC3, PSMC4, PSMC5, PSMC6, PSMD1, PSMD10, PSMD11, PSMD12, PSMD13, PSMD14, PSMD2, PSMD3, PSMD4, PSMD6, PSMD8, PSME3, PSPC1, PTBP1, PTCD3, PTGES3, PTMA, PTS, PWP1, QPCT, QPCTL, RAB10, RAB14, RAB1A, RAB1B, RAB5A, RAB5C, RAB7A, RACK1, RALY, RANBP10, RANBP9, RARS1, RB1CC1, RBM10, RBM17, RBM39, RBM5, RBM8A, RCN1, RCN2, RIF1, RIOK1, RNPS1, ROCK1, RPL10A, RPL11, RPL12, RPL13, RPL13A, RPL14, RPL15, RPL17, RPL18, RPL18A, RPL19, RPL21, RPL23, RPL23A, RPL24, RPL27, RPL27A, RPL28, RPL29, RPL3, RPL30, RPL31, RPL32, RPL34, RPL35, RPL35A, RPL36, RPL36A, RPL37, RPL37A, RPL38, RPL4, RPL5, RPL6, RPL7, RPL7A, RPL8, RPL9, RPLP1, RPLP2, RPN1, RPN2, RPS10, RPS11, RPS12, RPS13, RPS14, RPS15, RPS15A, RPS16, RPS17, RPS18, RPS19, RPS2, RPS20, RPS23, RPS24, RPS25, RPS27, RPS28, RPS3, RPS3A, RPS5, RPS6, RPS7, RPS8, RPS9, RTCB, RTRAF, RTTN, RUVBL1, RUVBL2, S100A11, SAP18, SBSN, SCAMP2, SCRIB, SCYL2, SDHA, SDHB, SEC13, SEC22B, SEC61B, SEC63, SERBP1, SERPINH1, SF3A3, SF3B1, SF3B2, SF3B3, SF3B4, SF3B5, SF3B6, SFN, SFPQ, SFXN1, SIN3B, SKP1, SLC16A1, SLC1A5, SLC25A11, SLC25A13, SLC25A17, SLC25A24, SLC25A3, SLC25A5, SLC3A2, SMN1, SNAP29, SNRNP200, SNRNP40, SNRNP70, SNRPA, SNRPD1, SNRPD2, SNRPD3, SNRPE, SNRPF, SNTG2, SNW1, SON, SPCS3, SPIN1, SPINDOC, SPTAN1, SPTBN1, SPTBN2, SRP9, SRPRB, SRRM1, SRRM2, SRSF1, SRSF10, SRSF11, SRSF2, SRSF3, SRSF4, SRSF5, SRSF6, SRSF7, SRSF9, SSB, SSR1, SSR3, SSR4, STAT3, STK38, STK38L, STOML2, STT3A, SUN2, SURF4, TAB1, TAB3, TAF12, TAF4, TAGLN2, TASOR2, TCP1, TECR, TET1, TET2, TFRC, THOC3, THRAP3, TIMM44, TM9SF3, TMED10, TMED2, TMED4, TMED7, TMED9, TMEM109, TMEM263, TMEM33, TMEM97, TMOD3, TMPO, TMSB10, TMX1, TOMM40, TOMM70, TPD52, TPI1, TRA2A, TRA2B, TRIM21, TSPO, TTC1, TUBA1C, TUBAL3, TUBB, TUFM, TXN, U2AF2, U2SURP, UBA52, UNC45A, UPF1, UQCRC1, UQCRC2, USP15, UTS2, VAPA, VAPB, VCP, VDAC1, VDAC2, VDAC3, VIM, WDR26, WDR77, WIZ, XPO1, XPO5, XPOT, YBX1, YBX3, YPEL5, YTHDC1, YWHAB, YWHAE, YWHAQ, YWHAZ, ZBTB24, ZDBF2, ZMPSTE24, ZNF326

Column: elife-58277-fig5-figsupp2-data1.xlsx-All_peptides-Gene_names; elife-58277-fig5-figsupp2-data2.xlsx-All_peptides-Gene_names
Caption: Mass spectrometry data used in Figure 5—figure supplement 2a, b
Genes (911): A1BG, A2M, ABCD3, ABCF2, ABI2, ACADM, ACAT1, ACIN1, ACSL3, ACTB, ACTG1, ACTR1A, AFG3L2, AFP, AGK, AGL, AGO2, AHSG, AIMP1, AKAP8L, ALB, ALDH1B1, ALDH3A2, ALDOA, ALDOC, ALG1, ALG13, ALMS1, ALYREF, ANKFY1, AP3B2, APMAP, APOC3, APOE, AQR, ARCN1, ARF4, ARFGAP1, ARHGAP22, ARL1, ARL6IP1, ARL6IP5, ARMC8, ASH1L, ATAD3A, ATAD3B, ATG101, ATG13, ATL2, ATP1A1, ATP1B3, ATP2A2, ATP5F1A, ATP5F1B, ATP5F1C, ATP5F1D, ATP5IF1, ATP5ME, ATP5MF, ATP5MG, ATP5MK, ATP5PB, ATP5PD, ATP5PF, ATP5PO, ATXN10, B2M, BAG2, BANF1, BCAP31, BCAS2, BCLAF1, BLVRB, BOLA2, BSG, BUB3, C1QBP, C3, CA2, CAD, CALML5, CAMSAP3, CAND1, CANX, CAP1, CAPZA1, CARHSP1, CASC3, CBR1, CBX3, CCAR1, CCAR2, CCDC47, CCDC88A, CCDC88C, CCDC9, CCT2, CCT3, CCT4, CCT5, CCT6A, CCT7, CCT8, CD81, CDC42, CDC5L, CDK1, CEP350, CEP43, CEP70, CFI, CFL1, CHCHD3, CHCHD6, CHERP, CHP1, CIAO2B, CILP, CIRBP, CISD1, CISD2, CKAP4, CKB, CLASP2, CLK3, CLNS1A, CLTA, CLTB, CLTC, CMBL, CNBP, CNOT1, CNOT12, CNOT2, CNOT9, CNP, COA3, COMT, COPA, COPB1, COPB2, COPE, COPG2, COPRS, COPS4, COX4I1, COX5A, COX5B, COX6C, COX7A2, CPSF1, CPSF6, CPVL, CSE1L, CSNK2B, CTPS1, CTTN, CWC15, CYB5A, CYB5B, CYB5R3, CYP51A1, DAD1, DARS1, DCAF7, DCAF8, DCD, DCTN1, DCTN2, DDB1, DDOST, DDRGK1, DDX1, DDX17, DDX20, DDX21, DHCR7, DHX15, DHX30, DHX36, DHX9, DLST, DNA2, DNAJA1, DNAJA2, DNAJB11, DNAJC10, DNM2, DOCK4, DOCK7, DPM1, DPM3, DSC3, DSP, DSTN, DYNC1H1, DYNC1I2, DYNC1LI1, DYNLL1, DYNLRB1, E2F7, EDC4, EEF1B2, EEF1D, EEF1E1, EEF1G, EEF2, EFTUD2, EIF2AK3, EIF3A, EIF3B, EIF3D, EIF3E, EIF3F, EIF3G, EIF3H, EIF3I, EIF3K, EIF3L, EIF3M, EIF4A1, EIF4A3, EIF4B, EIF5A, EIF6, ELAVL1, ELMO2, ELOC, EMC1, EMC2, EMC8, ENO1, EPB41L3, EPRS1, ERH, ESYT1, ETFA, EWSR1, EXOC5, EXOC6, EXOSC8, FAF2, FAM120A, FAM193A, FARSA, FASN, FAU, FBL, FEN1, FH, FHL1, FIP1L1, FKBP8, FLNA, FMR1, FNDC3B, FOXP1, FOXP4, FUBP1, FXR2, GANAB, GAPDH, GAR1, GATAD2A, GC, GCN1, GEMIN4, GFPT1, GID8, GLO1, GNB1, GNL3, GOLGA3, GPATCH8, GPI, GRN, GRWD1, GSN, GSPT1, GSTP1, H4C1, HACD3, HADHA, HAX1, HBA1, HDAC1, HDAC8, HDX, HM13, HMOX2, HNRNPA1, HNRNPA2B1, HNRNPC, HNRNPD, HNRNPF, HNRNPH1, HNRNPH2, HNRNPK, HNRNPL, HNRNPM, HNRNPR, HNRNPU, HNRNPUL1, HPRT1, HSD17B12, HSP90AA1, HSP90AB1, HSP90B1, HSPA5, HSPA8, HSPA9, HSPB1, HSPD1, HSPE1, HSPH1, IARS1, IARS2, IDH2, IDH3A, IGF2BP1, IGF2BP3, IKBIP, ILF2, ILF3, IMMT, IMPDH2, IPO4, IPO5, IPO7, IPO8, IPO9, IRS4, ISY1, ITIH2, ITIH3, ITIH4, IVNS1ABP, JAK1, KARS1, KEAP1, KHSRP, KNG1, KPNA2, KPNB1, KRT1, KRT10, KRT13, KRT14, KRT16, KRT17, KRT2, KRT4, KRT5, KRT6C, KRT9, KRTCAP2, KTN1, LAMP1, LAMP2, LARP1, LBR, LDHA, LDHB, LETM1, LMAN1, LRCH3, LRPPRC, LRRC59, LSM10, LSM11, LSM14A, LSM3, LTBP1, LTF, LUC7L2, LUC7L3, M6PR, MAD2L1, MAEA, MAGOHB, MAP1B, MAP3K7, MAP4, MAPK6, MAPKAPK5, MARCKS, MAT2A, MATR3, MAX, MCM3, MCM7, MDH2, METTL2B, MFAP1, MGA, MLEC, MOB2, MOV10, MPDU1, MRPL12, MRPL37, MRPL38, MRPL39, MRPL4, MRPS10, MRPS27, MSH2, MT-ATP6, MTCH2, MTHFD1, MTHFD1L, MTHFD2, MTMR14, MTPN, MYBBP1A, MYCBP, MYH10, MYH14, MYH9, MYL6, MYL6B, MYO1B, MYO1C, MYO1D, MYO5A, MYO6, NACA, NAMPT, NAP1L1, NASP, NCAPH, NCBP1, NCBP2, NCLN, NDFIP1, NDUFA5, NDUFA8, NDUFAF2, NDUFAF3, NDUFB10, NDUFB11, NDUFS1, NDUFS2, NDUFS3, NDUFS8, NDUFV2, NF2, NNT, NONO, NOTCH2, NPEPPS, NPM1, NPM3, NSDHL, NSF, NT5C2, NTPCR, NUCLEOLIN, NUDT21, NUP93, OAT, OBI1, ODR4, OGT, OTUD4, P4HB, PAAF1, PABPC1, PABPC4, PABPN1, PARK7, PCBP1, PCBP2, PCGF6, PCMT1, PCNA, PCYOX1, PDHB, PDIA3, PDXDC1, PELP1, PFDN2, PFDN5, PFKFB2, PFKFB3, PFKM, PFKP, PFN1, PGAM5, PGRMC1, PGRMC2, PHB1, PHB2, PHF5A, PHGDH, PHKA1, PHKA2, PHKB, PHKG2, PIGS, PIP, PKM, PLG, PLIN3, PNN, PNPO, POLDIP3, POLE3, POLR2G, POR, PPHLN1, PPIA, PPIG, PPIL4, PPM1A, PPM1B, PPP2R1A, PPP2R2A, PRDX1, PRDX2, PRDX3, PRDX6, PRKAR1A, PRKCSH, PRKDC, PRMT1, PRMT5, PROSER1, PRPF19, PRPF31, PRPF38B, PRPF40A, PRPF8, PRPS1, PRPSAP1, PRSS3, PSAP, PSMA4, PSMA5, PSMC1, PSMC2, PSMC3, PSMC4, PSMC5, PSMC6, PSMD1, PSMD10, PSMD11, PSMD12, PSMD13, PSMD14, PSMD2, PSMD3, PSMD4, PSMD6, PSMD7, PSMD8, PSME2, PSME3, PSPC1, PTBP1, PTDSS1, PTGES3, PTMA, PTPRF, PTS, PUF60, PURA, PWP1, PZP, QPCT, QPCTL, R3HDM1, RAB10, RAB14, RAB1A, RAB21, RAB5C, RAB6A, RAB7A, RAB8A, RALA, RALY, RAN, RANBP1, RANBP10, RANBP9, RARS1, RB1CC1, RBBP4, RBBP7, RBM10, RBM17, RBM22, RBM26, RBM39, RBM4, RBM5, RBM8A, RBMX, RCN2, RER1, RIF1, RIOK1, RNF168, RNPS1, ROCK1, RPL10, RPL10A, RPL11, RPL12, RPL13, RPL13A, RPL14, RPL15, RPL17, RPL18, RPL18A, RPL19, RPL21, RPL22, RPL23, RPL23A, RPL24, RPL26, RPL27, RPL27A, RPL28, RPL29, RPL3, RPL30, RPL31, RPL32, RPL34, RPL35, RPL35A, RPL36, RPL36A, RPL37, RPL37A, RPL38, RPL4, RPL5, RPL6, RPL7, RPL7A, RPL8, RPL9, RPLP0, RPLP1, RPLP2, RPN1, RPN2, RPP30, RPS10, RPS11, RPS12, RPS13, RPS14, RPS15, RPS15A, RPS16, RPS17, RPS18, RPS19, RPS2, RPS20, RPS23, RPS24, RPS25, RPS26, RPS27, RPS27A, RPS28, RPS3, RPS3A, RPS4X, RPS5, RPS6, RPS7, RPS8, RPS9, RPSA, RTCB, RTN3, RTN4, RTRAF, RUVBL1, RUVBL2, S100A9, SACM1L, SAP18, SCAMP2, SCAMP3, SCARB2, SCD, SCFD1, SCRIB, SCYL2, SDHA, SDHB, SEC11A, SEC13, SEC22B, SEC61A1, SEC62, SEC63, SERBP1, SERPINC1, SERPINF2, SERPINH1, SF3A1, SF3A2, SF3A3, SF3B1, SF3B2, SF3B3, SF3B4, SF3B5, SF3B6, SFN, SFPQ, SFSWAP, SFXN1, SKIC8, SKP1, SLAIN2, SLC16A1, SLC1A5, SLC25A1, SLC25A10, SLC25A13, SLC25A17, SLC25A3, SLC25A5, SLC25A6, SLC38A1, SLC39A7, SLC3A2, SLC7A5, SLIRP, SLITRK5, SMU1, SNAP29, SNRNP200, SNRNP40, SNRNP70, SNRPA, SNRPA1, SNRPD1, SNRPD2, SNRPD3, SNRPE, SNRPF, SNW1, SOD1, SON, SPAG17, SPCS3, SPIN1, SPIN3, SPINDOC, SPTAN1, SPTBN1, SPTLC1, SRP9, SRPRB, SRRM1, SRRM2, SRRT, SRSF1, SRSF10, SRSF11, SRSF2, SRSF3, SRSF4, SRSF5, SRSF6, SRSF7, SRSF9, SSB, SSBP1, SSR1, SSR3, SSR4, STAT3, STK38, STK38L, STMN1, STMN2, STOML2, STRAP, STT3A, STX4, STXBP3, SUCLG1, SUN2, SURF4, SYNCRIP, SYNGR2, TAB1, TAF12, TAF4, TAGLN2, TARDBP, TASOR2, TCP1, TECR, TET1, TET2, TF, TFRC, THOC3, THRAP3, TIMM44, TIMM50, TIMM9, TKT, TM9SF2, TM9SF3, TMCO1, TMED10, TMED2, TMED3, TMED5, TMED7, TMED9, TMEM109, TMEM205, TMEM263, TMEM33, TMEM43, TMOD3, TMPO, TMX1, TNPO1, TNPO3, TNRC6B, TOMM20, TOMM70, TPD52, TPI1, TPM3, TPT1, TRA2A, TRA2B, TRAM1, TRIM21, TRIM27, TRIP11, TRIP13, TRIP6, TSPO, TTC1, TUBA1C, TUBB, TUBB2A, TUBB3, TUBB4B, TUBB6, TUBB8, TUFM, TXN, U2AF1, U2SURP, UBA1, UBAP2L, UBE2L3, UBR4, UEVLD, UNC13A, UPF1, UQCRB, UQCRC1, UQCRC2, UQCRH, USO1, USP15, VAPA, VAPB, VAT1, VCP, VDAC1, VDAC2, VDAC3, VIM, VKORC1, WARS1, WDR26, WDR5, WDR77, WIZ, XAB2, XPO1, XPO5, XPOT, YBX1, YBX3, YIPF5, YME1L1, YPEL5, YTHDF2, YWHAE, YWHAQ, YWHAZ, ZBTB24, ZBTB39, ZDBF2, ZMPSTE24, ZNF326, ZYX

Column: elife-58277-fig5-figsupp2-data2.xlsx-LotC_Mut_vs_Empvec_with_SdcA-Gene_names
Caption: Mass spectrometry data used in Figure 5—figure supplement 2c, d
Genes (441): ABCD3, ABCF2, ACADM, ACIN1, ACTB, AGK, ALG13, ALYREF, ANKFY1, ATAD3A, ATP1A1, ATP2A2, ATP5F1A, ATP5F1B, ATP5F1C, ATP5F1D, ATP5IF1, ATP5ME, ATP5MK, ATP5PB, ATP5PD, ATP5PF, ATP5PO, ATXN10, BAG2, BCAP31, BCLAF1, BCLAF3, BOLA2, BSG, C1QBP, CAD, CAMSAP3, CAND1, CANX, CCAR1, CCDC88A, CCDC88C, CCT2, CCT3, CCT4, CCT5, CCT6A, CCT7, CCT8, CDK1, CEP350, CEP70, CFL1, CHCHD3, CHERP, CILP, CIRBP, CKAP4, CLASP2, CLNS1A, CLTA, CLTC, CMBL, CNOT1, CNOT9, COPA, COPB1, COPE, COPRS, COX4I1, COX5A, COX5B, COX6C, COX7A2, CPVL, CSE1L, CWC15, CYB5A, CYB5R3, DAD1, DCD, DCTN2, DDB1, DDOST, DDX17, DHCR7, DHX15, DNAJA1, DNAJA2, DOCK4, DPM3, DSC3, DYNC1H1, DYNC1LI1, DYNLL1, E2F7, EEF1B2, EEF1D, EEF1E1, EEF1G, EEF2, EFTUD2, EIF2AK3, EIF3A, EIF3B, EIF3E, EIF3H, EIF3I, EIF3L, EIF4A3, EIF4B, ELAVL1, ELMO2, ELOB, EMC2, ENO1, EPRS1, ERH, FBL, FLNA, FMR1, GANAB, GAPDH, GAR1, GID8, GLO1, GNL3, GOLGA3, GSTP1, H4C1, HACD3, HDAC1, HDX, HM13, HNRNPA1, HNRNPD, HNRNPF, HNRNPH1, HNRNPH2, HNRNPK, HNRNPL, HNRNPM, HNRNPU, HNRNPUL1, HSP90AA1, HSP90AB1, HSPA5, HSPA8, HSPA9, HSPD1, HSPE1, IGF2BP1, IGF2BP3, IMMT, IMPDH2, IPO5, IPO8, IPO9, IRS4, IVNS1ABP, JAK1, KHSRP, KPNB1, LARP1, LBR, LDHB, LRRC59, LSM14A, LUC7L2, LUC7L3, M6PR, MAD2L1, MAEA, MAP1B, MAP3K7, MAT2A, MATR3, MCM3, MGA, MOB2, MOV10, MRPL12, MRPS27, MTHFD2, MTPN, MYCBP, MYH10, MYH14, MYH9, MYL6, MYO1B, MYO6, NAMPT, NCBP1, NCBP2, NDUFA5, NDUFAF2, NDUFS2, NDUFS3, NDUFS8, NONO, NPM1, NSDHL, NTPCR, NUCLEOLIN, NUDT21, OBI1, ODR4, OGT, OTUD4, PABPC4, PABPN1, PCMT1, PCNA, PDHB, PFDN2, PFKFB2, PFKFB3, PGAM5, PGRMC1, PHB1, PHB2, PHF5A, PHGDH, PHKA1, PHKA2, PHKB, PHKG2, PNN, POLE3, PPHLN1, PPIA, PPM1B, PRDX1, PRDX2, PRDX6, PRKDC, PRMT1, PRMT5, PRPF19, PRPF31, PRPF38B, PRPF8, PRSS3, PSMA4, PSMC1, PSMC2, PSMC3, PSMC4, PSMC5, PSMC6, PSMD1, PSMD10, PSMD13, PSMD2, PSMD3, PSMD4, PSMD8, PSME3, PSPC1, PTBP1, PTGES3, PTS, PUF60, PWP1, QPCT, RAB2A, RAB5C, RAB7A, RANBP1, RANBP10, RANBP9, RB1CC1, RBBP7, RBM10, RBM17, RBM39, RBM8A, RIOK1, RNPS1, RPL10, RPL10A, RPL11, RPL12, RPL13, RPL14, RPL15, RPL17, RPL18, RPL18A, RPL19, RPL21, RPL23, RPL23A, RPL24, RPL27, RPL27A, RPL28, RPL29, RPL3, RPL30, RPL31, RPL32, RPL34, RPL35, RPL35A, RPL36, RPL37, RPL37A, RPL38, RPL4, RPL5, RPL6, RPL7, RPL7A, RPL8, RPLP1, RPLP2, RPN1, RPN2, RPS11, RPS12, RPS13, RPS14, RPS15, RPS15A, RPS16, RPS17, RPS18, RPS19, RPS2, RPS20, RPS23, RPS24, RPS25, RPS28, RPS3, RPS3A, RPS5, RPS6, RPS8, RPS9, RTRAF, RUVBL1, RUVBL2, SACM1L, SAP18, SCAMP3, SCYL2, SDHB, SEC13, SEC22B, SERBP1, SF3B1, SF3B2, SF3B3, SF3B4, SF3B5, SF3B6, SFN, SFPQ, SFXN1, SLC25A3, SLC25A5, SLC3A2, SLC7A5, SNRNP200, SNRPA, SNRPD1, SNRPD2, SNRPD3, SNRPE, SNRPF, SNW1, SOD1, SPCS3, SPIN1, SPINDOC, SPTAN1, SPTBN1, SRRM1, SRRM2, SRSF1, SRSF10, SRSF3, SRSF4, SRSF5, SRSF6, SRSF7, SRSF9, SSR1, SSR4, STK38, STK38L, STMN2, STOML2, STT3A, SUCLG1, SUN2, SURF4, TAB1, TAF12, TAF4, TARDBP, TCP1, TET1, TET2, TFRC, THOC3, THRAP3, TMED10, TMEM205, TMPO, TMX1, TOMM20, TOMM70, TRA2A, TRA2B, TRIM21, TSPAN10, TSPO, TTC1, TUBB3, TUFM, TXN, U2SURP, UPF1, UQCRC1, UQCRC2, USP15, UTS2, VCP, VDAC1, VDAC2, VIM, VPS33B, WDR26, WDR77, WIZ, XPO5, YBX1, YBX3, YPEL5, YWHAE, YWHAZ

Column: elife-58277-fig5-figsupp2-data2.xlsx-LotC_Mut_vs_Empvec_with_E3_SidC-Gene_names
Caption: Mass spectrometry data used in Figure 5—figure supplement 2c, d
Genes (417): ABCD3, ACADM, ACIN1, ACTB, ALG13, ALYREF, ANKFY1, AOX1, ARMC8, ATAD3A, ATG13, ATP1A1, ATP2A2, ATP5F1A, ATP5F1B, ATP5F1C, ATP5F1D, ATP5ME, ATP5MG, ATP5MK, ATP5PB, ATP5PD, ATP5PO, ATXN10, BCAP31, BCLAF1, BCLAF3, BOLA2, BSG, CAD, CALML5, CAMSAP3, CAND1, CANX, CCAR1, CCDC88A, CCDC88C, CCT2, CCT3, CCT4, CCT5, CCT6A, CCT7, CCT8, CDK1, CEP350, CEP70, CFL1, CHCHD3, CHERP, CILP, CIRBP, CKAP4, CLASP2, CLNS1A, CLTA, CLTC, CMBL, COMT, COPA, COPB1, COPRS, COX4I1, COX5A, COX5B, COX6C, COX7A2, CPSF6, CSE1L, CTPS1, CYB5R3, DAD1, DARS1, DCD, DDB1, DDOST, DDX17, DHCR7, DHX15, DNAJA1, DNAJA2, DOCK4, DSC3, DYNC1LI1, DYNLL1, E2F7, EEF1B2, EEF1D, EEF1G, EEF2, EFTUD2, EIF2AK3, EIF3A, EIF3E, EIF3F, EIF3H, EIF3I, EIF3L, EIF4A3, EIF4B, ELAVL1, ELMO2, ELOB, ELOC, ENO1, ERH, FBL, FBLL1, FLNA, FMR1, GANAB, GAPDH, GAR1, GID8, GLO1, GNL3, GOLGA3, GSTP1, HADHA, HM13, HNRNPA1, HNRNPF, HNRNPH1, HNRNPK, HNRNPL, HNRNPM, HNRNPU, HNRNPUL1, HSP90AB1, HSP90B1, HSPA5, HSPA8, HSPA9, HSPD1, HSPE1, IGF2BP1, IGF2BP3, IMMT, IMPDH2, IPO8, IPO9, IRS4, IVNS1ABP, JAK1, KHSRP, KPNB1, LARP1, LBR, LDHB, LETM1, LMBRD2, LRPPRC, LRRC59, LSM14A, LUC7L2, MAD2L1, MAP3K7, MAT2A, MATR3, MCM3, MGA, MLEC, MOB2, MOV10, MRPL12, MTHFD2, MYCBP, MYH10, MYH14, MYH9, MYL6, MYO1B, MYO6, NAMPT, NCBP1, NDUFA5, NDUFAF2, NDUFS3, NDUFS4, NONO, NPM1, NUCLEOLIN, NUDT21, OBI1, ODR4, OGT, PABPC4, PABPN1, PCMT1, PCNA, PDHB, PFKFB2, PFKFB3, PGAM5, PGRMC1, PHB1, PHB2, PHF5A, PHGDH, PHKA1, PHKB, PHKG2, PNN, PNPO, PPHLN1, PPM1B, PRDX1, PRDX2, PRDX6, PRKCSH, PRKDC, PRMT1, PRMT5, PRPF19, PRPF31, PRPF38B, PRPF8, PRSS3, PSMA4, PSMC1, PSMC2, PSMC3, PSMC4, PSMC5, PSMC6, PSMD1, PSMD10, PSMD13, PSMD2, PSMD3, PSMD4, PSMD8, PSME3, PSPC1, PTGES3, PTS, QPCT, QPCTL, RAB2A, RAB5C, RAB7A, RANBP1, RANBP10, RB1CC1, RBBP7, RBM10, RBM17, RBM39, RBM8A, RIOK1, RNPS1, ROCK1, RPL10, RPL10A, RPL11, RPL12, RPL13, RPL14, RPL15, RPL17, RPL18, RPL18A, RPL19, RPL21, RPL23, RPL23A, RPL24, RPL27, RPL27A, RPL28, RPL29, RPL3, RPL30, RPL31, RPL32, RPL34, RPL35, RPL35A, RPL36, RPL37, RPL37A, RPL38, RPL4, RPL5, RPL6, RPL7, RPL7A, RPL8, RPLP1, RPLP2, RPN1, RPN2, RPS11, RPS12, RPS13, RPS14, RPS15, RPS15A, RPS16, RPS17, RPS18, RPS19, RPS2, RPS20, RPS23, RPS24, RPS25, RPS28, RPS3, RPS3A, RPS5, RPS6, RPS8, RPS9, RTCB, RTL1, RTRAF, RUVBL1, RUVBL2, SAP18, SCAMP2, SCAMP3, SCD, SCYL2, SDHA, SEC61B, SERBP1, SF3B1, SF3B2, SF3B3, SF3B4, SF3B5, SF3B6, SFN, SFPQ, SFXN1, SHMT2, SLC1A5, SLC25A1, SLC25A3, SLC25A5, SLC3A2, SLC7A5, SNRNP200, SNRNP70, SNRPA, SNRPD1, SNRPD2, SNRPD3, SNRPE, SNRPF, SPCS3, SPIN1, SPINDOC, SPTAN1, SPTBN1, SRRM1, SRRM2, SRSF1, SRSF10, SRSF3, SRSF4, SRSF5, SRSF6, SRSF7, SRSF9, SSR1, STAU2, STK38, STK38L, STMN2, STRAP, STT3A, SUCLG1, SUN2, SURF4, TAB1, TAF12, TAF4, TCP1, TET1, TET2, TFRC, THOC3, THRAP3, TMED10, TMEM109, TMPO, TRA2A, TRA2B, TRIM21, TSPAN10, TSPO, TTC1, TUBB3, TUFM, TXN, U2SURP, UQCRC1, UQCRC2, USP15, UTS2, VAPA, VAV2, VDAC1, VDAC2, VIM, WDR26, WDR77, WIZ, XPO1, YBX1, YBX3, YPEL5, YWHAE, YWHAZ, ZDBF2
